Gene lists read by software from the paper's tables and supplementary files (Rummagene). Names were converted to human gene symbols, whatever the organism studied; row order is not kept.

Genes (43): IL16 IL17RD APC TPO NWD1 MYCBP2 PXDNL DOT1L PIK3CA MDM2 CSMD3 HLA-A ATM SMAD4 MAP2K1 GUCY1A2 HLA-C FBXW7 PDE10A ZNF536 PRKDC CHERP RRBP1 KIF26B ASH1L BRAF KRAS SOX9 NRG1 RNF43 TGFBR2 ZNF831 RADIL SMAD2 LTBP4 ACVR1B MAP2K3 TP53 CREBBP HLA-B TCF7L2 CTNNB1 EP300
Column: oncotarget-09-969-s005.xlsx-Table_S5-Supplementary_Table_5_Targeted_genes_for_resequencing_of_the_90_CAC
Caption: previous study [16] as the target of sequencing. The targeted genes are listed in **Supplementary Table 5**

Genes (33): TP53 TCF7L2 ZNF536 MAP2K1 MYCBP2 PIK3CA CHERP KIF26B LTBP4 KRAS EP300 RNF43 PXDNL TPO IL16 APC PDE10A ATM IL17RD GUCY1A2 SMAD2 ACVR1B MAP2K3 SMAD4 CSMD3 ZNF831 DOT1L TGFBR2 FBXW7 RADIL NWD1 PRKDC ASH1L
Column: oncotarget-09-969-s007.xlsx-Table_S7-Unnamed_4; oncotarget-09-969-s007.xlsx-Table_S7-Unnamed_5
Caption: filtered out. As a result, 144 somatic SNVs and 23 somatic INDELS were detected (**Supplementary Table 7**)

Genes (2050): PRR23A ATG9A WDR17 TMEM266 CDC42BPB GCKR NRXN3 RNF208 CFAP251 TSPAN12 ACVR2A ELP1 NBAS ARHGAP12 OR51A2 WDSUB1 CNN2 RPA2 MCMDC2 UPF3A ADAM10 MSRA ZNF653 FHIP1B ACTMAP BICRAL NIPSNAP3B NELL1 CNGA1 FASTKD2 CDC23 C18orf63 FGFRL1 SPMIP4 ADAM9 STAU2 TTLL4 FSCB RAB11FIP5 GPR32 LTBP3 MYORG ATAD2B SORBS1 ALPK3 KCTD21 FPGT-TNNI3K DDX6 CELF4 OR4N2 SUPV3L1 MYO9B SYNPO2L ERC2 CACNA2D1 IP6K3 DIS3L SLC22A1 GCDH DIO3 MED12 GRIK4 CLIC5 BIRC2 DEFB125 ADGRA1 GSE1 ZNF732 PCDHGA7 TMC3 MAP4 PNPLA6 AGT PDZRN4 CLDND1 GIPC3 ERO1B CNPPD1 PRR35 OMA1 NANP ASH1L LHFPL5 OTUD7B UBXN4 ODAD3 ZKSCAN5 AIM2 ANXA1 ZFYVE27 PRKDC PTGS2 COL11A2 IPO11 CCDC22 CWF19L2 POFUT2 SHROOM2 ENO3 FBXW8 SAXO5 UCP2 ZNF12 ZNF730 ZNF334 CARD14 ICOSLG LIPT1 YWHAE CAMKV ASPH GFRAL MYCBP2 KDM5B RRM2 SPINDOC SRSF11 ATP8A1 MIMS1 MUC12 TSC22D1 ZNF627 FOXP4 FBLN2 PLN AURKC CDH7 PIGR CYTIP IRX4 CPSF1 COL4A4 OR7A5 OR4K17 MIB2 SGCE RNF213 TREML1 RBFA POLQ KIF1C CDC27 KLHL13 ITGA7 LRRC53 OTUD7A TINAGL1 RNF43 DISP1 DTD1 GAA SEMG2 IL21R AGAP1 SLC24A1 ADCY2 STK11IP IFT38 RICTOR EPN2 SLTM NME8 KRT6B RNF175 PHEX PRG4 LONRF2 AMBN LPCAT2 IRX5 CYP2C8 HSD3B1 DNAH9 LRTM3 MSRB1 EGR1 CGN MYO16 GEMIN5 ETV3 CBS ADAMTS20 SANBR KRABD3 RHOBTB3 RBKS OLFML2B CREM MLH3 RASSF3 PGR ZSWIM6 MYO7B GPRC5C SHISA2 MELTF MAU2 FBP2 TM7SF3 TRANK1 CACNA1B CDC45 KRAS CD93 ZNF682 RBBP5 TRIO HRC DLX1 TMEM214 KIFAP3 TAS2R3 MAGEE1 PABPC1 GPR143 HYCC2 GRIN3A ATP6V1H VPS50 BCLAF1 CYLC1 FRMPD3 NEUROD6 ARHGEF10 SLC9A8 NDUFA9 CNTRL IDS FASN AKAP4 RFC1 PPP1R42 SAXO4 CYP7B1 GNPTAB TP53 ELAPOR2 SETMAR RGS21 SP7 XRN2 DOCK4 GCN1 TELO2 NLRC3 TOPBP1 AHNAK ANKRD34C ACHE TRPC7 MATCAP1 SFR1 FREM3 PERM1 ZNF197 ZNF185 RTKN2 ARPC2 RASA1 CPZ JMJD7-PLA2G4B SRBD1 MMP17 MKRN2OS ECPAS CCDC191 NEMP1 GSTK1 CHD4 ZNF516 ADAMTS1 POLR3GL CADM2 SMIM14 DGKI TFEC PM20D1 THOC2 TGS1 TEX44 TFCP2L1 TJP2 VPS13B OR9A4 GOLGA6L2 CCDC141 GPR37 LDLR FPR2 TYSND1 ZNF496 ANK1 HFM1 OAZ2 GPC4 KCNB2 GLYCTK DYSF UGCG MAGEL2 MYO7A IBTK GLMP IARS2 ZNF607 TEX14 TRIM21 NLRC4 ASXL3 NPY2R PLXNA4 EXOC1 CABP4 IL1RAPL1 CNTN2 RPS6KC1 CNKSR2 FLG ACTL7B SLC46A2 MOCS3 GLT1D1 PKHD1L1 HK3 PCDH15 NKTR FMN1 CTNNA3 WNK1 HTRA1 DAAM2 RBM25 SMYD3 CFAP20DC FAM187B TIGD3 ELFN2 SLC17A2 DOCK5 NPAP1 FCAR RSU1 NYAP2 CDKN1C SCN4A IL7R EZHIP TMEM132E KLHL20 FMN2 SLC2A10 USP47 SPEM1 TPPP3 SIRAL2 CIMIP7 KIAA0825 GABRA6 DGKA RIC3 TSGA10 MARCHF6 OXLD1 OAS3 SLITRK6 FNBP4 ALMS1 ADGRA2 XAB2 PLP2 CSMD1 CDH9 MNDA IK UNC79 TMEM97 CST9L PLIN3 SMTNL1 PLXNA3 SLC7A11 WASF3 BDP1 CFAP54 TRPS1 ZNF790 TRIM41 CFHR4 F13B ARX EXOC6B NUMB ERN1 ZFHX2 QSOX2 MYH10 GGTLC2 SLC12A4 FAT3 ZMYM4 CXCR2 ZNF23 DMRT3 ST8SIA4 SVOPL ABCA6 ZCCHC24 POLE ABCC6 TAB2 PLCL2 SMG6 IVL SRPRA IGSF10 ADAM11 FNBP1L COPS6 CERT1 BTNL2 WNT1 MICU3 REXO1 ADAMTSL3 RIMKLB HDAC7 GMPR2 ZBTB7A PLCB4 NOG OR10G4 DUSP7 NFYC PRSS36 ZEB2 CFAP299 APBB2 KDR ATP13A5 COL5A3 ACSS1 AHNAK2 GP6 ASIC5 NOTCH4 METTL14 KLHL17 ADGRB1 MTCL2 PLOD1 ZNF699 CHGB ITGB2 OR10K2 THBS2 PRR4 MAP2K1 GH2 LATS2 PGD CCDC39 OTUD4 OTOP2 DDX27 GRM3 USP25 ASH2L FMO5 SCAP C10orf90 PBXIP1 IGFN1 FBN3 MTFMT NPC1L1 CCDC185 MNX1 KIAA1549L NAV3 LRP1B UACA VPS13C GPR174 DST RGMB CIT ABCC9 RHPN2 UGT2B4 PRDX3 KIF14 DLX6 ITSN1 RB1CC1 CCDC150 CEP162 DCLK3 CHI3L1 FBXO39 CDKN2A RBM27 THAP9 COL24A1 ZNF827 BZW2 KLHL6 USP34 TADA2B ITIH2 TSHR ICAM3 GPR149 PDS5B SPTAN1 ELL TAOK1 PAX3 STX2 TBX22 PGAP2 KCNA3 MYG1 MUC6 SMARCA2 PHF2 BSG MTBP IQCK C6orf118 ARID1A SVIL SLC30A3 GBX2 P2RX1 ST7L DUOX1 NEB FMO1 GOLGB1 RGS6 EPC1 RIPK4 EMC1 ATP6V0D2 HMGCLL1 RYR3 SLC11A2 VCF2 PRPSAP2 RAPGEF5 PRKAA2 SRPK2 GIMAP7 CHMP2B GCNT3 APC2 P3H2 PC ALAS1 KRT4 USP9X RELN OR6N2 CD1A SDK1 ZNF575 HHLA1 DBH CFAP45 MASP2 LPAR4 CFAP57 OR7E24 STPG2 KRT40 ANLN ASTN1 PLA2G2D PWWP2B GLRB PTP4A2 USP35 SIPA1L2 SLC8A2 SEMA4B DKK4 FGD6 SIGLEC8 KDM2A SAMD9 ARFRP1 ELAVL4 PXK POM121L12 POM121 CFAP74 LRFN4 PCDHB14 SUGP1 PADI2 OR5AC2 STARD8 EHD3 FAM120A DNMT3B SHANK1 NOL4 NKX2-4 CUL1 CCDC171 KCNMA1 IQCC SYNE1 C1QTNF5 NARS2 GSAP PIWIL1 LTN1 GFAP ZFPM1 PRTN3 PPP1R16B MYH7 RAPSN PTP4A3 CCDC27 NUP93 CSKMT BRDT OR8K1 SLC3A2 NELFB TONSL IKBIP GBA2 FAM43B DUOX2 PFAS GALNT8 UNC13C SAGE1 FLT3 DNAH3 IZUMO1 GDF7 PRLHR ANPEP COPS3 LRRC31 ABCG5 PROB1 DCHS1 LRRC38 TECTA PTPRA ASB10 ZNF33B NINL CDHR3 WIPF1 TPTE AGMO ARRB1 ANKRD17 UBR4 ZNF462 PARPBP KCNG4 RBP7 ZNF687 PLEKHG4 ADGB SPRR1B SOX9 PHLDB2 PACSIN1 PTK7 IRX2 SSC5D CPNE8 DCUN1D4 ZEB1 ZNF251 RBM43 ZNF461 HECW1 PPP3R1 COMP SELPLG ZNF597 PRR19 DMD ZNF215 FAM186A RGS9BP COX10 VSIG10L WLS EGFL8 ZIC2 LMF1 UBE2R2 RYR2 WDR48 FRMD4A PCDH20 IL10RA MTUS2 CPNE5 CAVIN3 SEC63 PSG5 SPOCK3 MAP3K1 RNF182 SATL1 SENP1 PRAG1 CLCNKB MIB1 KLHL27 DDX51 SCN9A MICAL2 CDS2 MEGF10 ANKAR PRORP GPD1 TRIM22 EIF3E IFITM3 LARS1 FAM178B DBNL CFP SNW1 FAM20C TPRG1L FLRT3 TMEM70 SEC24D LAMB4 FOXO3 ADAMTS3 COBLL1 ARSH CKMT2 FGL1 MED14 SLC45A4 TDRD7 GATA2 LDHB MS4A6A PRMT8 SORCS1 C8orf48 FZD8 UNC80 KCNA5 SDF4 VPS35L KRT24 SYCP2 C6orf136 TNNT2 LDB1 COG5 FBXO15 ADAM21 THADA ZNF655 COL5A1 INTU CHST7 GCNT4 CAMK2B NBPF10 R3HDM2 RORB RIMS2 KCND3 ACTR1B NPPA KANSL1L FOXK2 BRAF OSBP2 PRDM12 CAMK2N1 EBF1 MYBL1 HSF5 PDK2 ATP10A FBXW7 CRP EPHA8 PHYKPL ZNF48 KCNC2 YIPF6 CSNK1G3 DNAAF4 CSPG5 C2orf76 PNOC GIMAP8 CD82 PRDX6 RUVBL1 NBPF1 RFX7 GTF2F1 PLEKHG6 MARCKS SPATA31D1 EOMES POU4F2 POLH MYT1L ZIC1 RNF144B ZNF547 IQCB1 KIAA0586 LCN8 WDFY4 RAB11FIP4 ZNF831 HECTD2 DMXL1 GANAB CYP1A1 GGA3 PPP4R4 KRTAP13-1 SH3PXD2A SLC34A2 FTCD RASA4 TAGAP ITGA11 IL1RAP PRX NR4A1 HAS1 PRPF39 DARS2 KIAA1755 NUP205 FCRLA RASGRF2 PLD1 SNX29 DTYMK RORA OR5B12 ZW10 KYNU ZIM3 MXRA8 HS6ST2 STK10 FREM2 KANSL3 EPHA10 ETV6 EVI5 TGM5 KHDRBS2 AFG1L ITGA4 RIMS3 MAGEC2 GABRD WDCP PZP SZT2 SAT1 AHDC1 ITPRIPL1 NEGR1 PCDHA2 LAMA5 KLHL41 KLF12 EIF2A ZFHX4 NEK10 THSD7A ZNF257 SOD2 PROC MSR1 BLTP1 SPATA18 PHF1 GEN1 RXFP1 LARP1 ABCC5 SHISA9 KHSRP TMCC1 MFAP3L DYNLRB2 SLC4A4 GREB1 ANO6 LRRC20 VSX1 PXDNL TFIP11 CSDE1 LRFN1 MARCHF1 UBR5 GARIN3 VPS13A WASHC5 PPP2R2C BRD10 PDLIM7 OPALIN RFX8 CEACAM3 ZNF534 ZNF710 MORC1 ATP2A1 DNAJC13 RTL9 RD3 BRCA2 SMARCB1 TKFC CUEDC1 DNAH10 TCTN2 MYO1B YTHDC2 SUMF2 SEMA3E RP1 ATP13A1 PHC1 GTF3C3 UBE4B ZNF211 FAT1 PRR33 TNFSF15 GRM5 PTGFRN PCDHA3 SCRIB FBXL18 SLC40A1 PTX3 SLC15A4 PRRT2 TMEM60 WDR3 TNN HEATR6 SPRED2 ARMCX4 ANKRD31 SOX5 INPP4B POLN GPSM1 OR7G1 PRICKLE1 EP400 ZRANB2 XRCC4 NRXN1 CCT2 EIF3B DPYS C1QTNF4 RBBP6 CNTNAP4 RAB1B APEH SIDT1 OR51B6 TNRC18 ANK3 CACNA1D MRI1 SLC25A12 PCNX1 CAVIN4 GNG2 MAST1 EIF4A2 MDN1 DIS3 NUP42 TFG MICAL3 CAMSAP3 GAS2L3 FCHSD2 FGF23 GBA3 DNAJC6 H2AC15 SELENOS OR9G1 HJURP COL22A1 ABCA12 CCDC82 HTR7 CTPS2 SLC44A5 DNAH11 STK31 SLC7A3 SNCAIP CACNA1S PRKCH TSPAN9 DOCK2 KCNQ3 PLAT FRYL MAP2 PLEKHA6 ENAH ROR2 ADAM7 ATM ATL3 KDM5A TAF15 TEX55 LRFN2 CACNA1E PCDHA8 TRMT2A SLAMF9 ZNF345 NCOR2 SPATA32 E2F4 KMT2C LRIG3 ADAMTS4 COPB2 ZDHHC3 SNUPN PAK5 SPATA21 ACVR1B RFC4 NPNT PNRC1 YLPM1 CHRD ZSCAN18 GJA1 OR2L3 AKR1B10 KCND2 HLA-DOB A2M DUSP26 JCAD SIPA1L3 IQCN SIGIRR PRB4 ANXA13 ARID2 SLC26A2 RUFY2 FAT4 CTNNBL1 INTS2 SOS2 STAB2 VIRMA RTN4 RBP5 OR52E4 SPATS2 PDE10A PLEKHG1 PLPPR4 CRLF1 DNAAF8 ESAM S100G CPED1 UBQLN3 AR UBR1 ICA1L PLA1A KIDINS220 PNPLA5 CYC1 MLH1 E2F7 GLI3 COL11A1 HIPK3 SPAG6 TCF7L2 ZNF292 TRIM2 ODR4 DOCK3 PPP1R13B USP13 GTF2IRD1 SLC6A16 RINL RALA DDX39A CNTN4 PBX4 PGAP1 STARD6 NELFCD PRAME EYA4 CDC25A HCN1 CBLC MIX23 SLC2A13 TXNDC2 SERINC3 ESR2 LRBA MBP TRPC4AP NEBL CENPE ANAPC11 PTGES3L TMEM132C IQUB RRBP1 BMP2K KALRN ARHGEF40 AGO2 USP21 CHAMP1 PEPD SLC38A8 FHOD3 OR1B1 DLGAP2 SLC18A1 REV3L SPATA13 ZNFX1 THSD7B CHD1 SCN7A MAP1A CTPS1 TRPM3 VAMP7 SLCO4A1 TIMD4 CAMSAP1 PSRC1 SLC25A35 HNRNPU ZNF729 TJP3 HMGN5 NCK1 YEATS2 AFF1 ZNF85 MYO1A METTL9 LIPE ATXN3 SLCO2B1 SCAF4 BAZ1A IQSEC1 XIRP2 SENP7 ATP8B4 TMEM222 FRMPD4 C1orf87 RADIL GOLGA3 CCDC88A PLEKHG4B ANTXRL C2orf42 ACACB PLXDC1 LMAN1 GUCY1A2 AKAP13 COPA NCLN LRRC63 SEMA4G COL6A6 IKZF2 ZNF568 MUC3A ACACA AIRE ADGRV1 ANXA9 KCNK6 ITIH3 ANO4 DISP2 PTPN6 GABRB2 COL19A1 NFASC BRCA1 DVL3 PTPN12 MUC21 NRAP EGFLAM SLC6A13 SPRR4 MMUT FAM222A SERPINA9 SMAD4 PPP1R9A MMP15 CDH18 EPHA5 ITGAV ARMH2 ENTPD7 SON ZFHX3 DNAJC5 PCMTD1 BRAP TRPM4 SYT14 XPNPEP2 SPTBN1 H3-3B ZC3H4 SSX5 MTR CSMD3 ELOVL7 ZBTB5 COL1A1 MAP3K7 RUNX1T1 OR8D4 HPCAL4 PHYHD1 PLEC PSG4 OSMR SCN5A IL17C PSD CEP170B SERPINA4 PCDHB7 POLR1B RIT2 IRF5 C2CD3 MYLK2 C8orf74 KMT5B PLCD1 IL12RB2 PSME4 AJAP1 DIAPH3 ZDHHC7 ABCF1 TRIM17 PATJ PCDH17 EML1 SMARCA4 B4GALNT4 LMTK3 TIE1 HSPG2 CPNE6 ACAN DUSP2 PPOX VANGL2 TIGAR WDR81 MLST8 PSG8 PTHLH TET3 ZFYVE28 MROH6 BMS1 CRMP1 MAP4K5 PDE1A ZNF668 LILRB3 OR2B6 PYGL MAP3K9 PKMYT1 ZNF454 NBEA ERCC2 SIM2 CNTN1 DPPA4 ABR LRRC69 KCNS2 TTC7A CORO1C GALC MUC16 INTS4 MON1B PPL ADAMTSL1 IFT88 ITGAX ZNF17 PEG3 MYH14 PDZD4 FYB1 PDE4DIP MYBPC2 LAMB1 IPO13 OR4C5 SPEG ANKRD60 TBR1 MGRN1 EPB42 MAPK15 MRO CNTNAP2 KCNN4 CNR1 DZIP1L ZNF683 CHD6 FANCI ZNF567 APBA1 ACTR8 NKX2-5 ZMIZ1 RAD51AP2 LRRC3B CNTNAP3B ZNF469 GLOD4 ZNF804B FCSK CDAN1 CACNB3 FLT4 TTC16 TENT4A C1QB CHPF2 GRIA2 VAT1L ARID5B PLVAP SMIM24 PPP2R1A SEPTIN1 FRY PALM2AKAP2 BBS2 DNAH2 USP54 TMEM132B ARHGEF2 GNAS HSPA8 TMEM44 DOP1B UNC5A TRAPPC3 ZNF254 RXYLT1 MS4A2 TMEM198 CELSR1 MGA HIF3A CDH16 HOMER2 CELSR3 OBSCN MMD2 CYYR1 PRDM13 PPFIA4 TLE4 DHX37 CRB2 ZNF609 PER2 KPTN DLK1 ZNF619 OR10G7 BNIP1 OTOGL ARHGAP4 OLFM3 IDNK SORL1 CHERP HLA-A FREM1 ADAM23 DPP10 KIAA0753 SYVN1 CHUK MAP3K5 MPP2 PSG11 DNMT1 FILIP1L THYN1 DEAF1 PIGQ RBM26 TRPC3 EIF3D SNTG1 ZNF451 EPHA3 CLCA4 METTL22 ASIC3 CERS5 SELL GDF10 NDST1 GAB4 CNOT1 INSYN2B ABCA8 EXOC4 CAP2 ARL13B PRRT4 CPSF7 APC PLEKHH2 RP1L1 PAGE5 TECPR1 CT83 ZNF99 HEPACAM SLC4A9 DAAM1 VPS13D KDELR2 PDE4C SETD2 CALU KCTD16 ROCK1 REM1 OR4C12 WNT10B LYZL1 MAZ FEZ2 TMCO1 PTPRD DSC1 GJA9 ARMCX1 RINT1 PIBF1 ARRDC2 ADCY10 HRNR TAF3 MACF1 CES4A PCDH9 OR10S1 TLE2 STRN4 PRAMEF1 NOVA2 SGSM1 A2ML1 ANKUB1 HFE CYP2J2 PREX2 RASGEF1C LRRIQ3 MYO1C EFEMP1 CRYBG3 CPS1 KRTAP9-1 BHMT PML PRPF19 SNX19 MST1 MYO3B CASS4 FGA SDK2 PCNX3 TNK1 ZNF648 AFF4 CDH3 ZYX CORIN CFH ZNF148 TNS3 NID1 FLG2 F2RL1 DMXL2 TCHH SHANK3 KCTD1 PCDH8 SH2B2 LCP1 CFAP65 TFR2 ZNF354C PCDHA10 RB1 POLM CDH26 CLEC4D DLGAP5 SETX RBMXL3 SMARCA1 B3GAT1 CXXC1 PCLO PLCD3 NLRP12 OCIAD2 IL17RD SETD1B VWA3B PRAM1 RYR1 ATAD2 SLC12A8 ERBB4 NEXN PTCHD4 PEX1 EML5 DLG2 PRPF40A MAST2 TENM2 ANAPC2 SLC26A1 SLC22A9 RREB1 SMARCA5 MYO18A MCM4 CHD5 COL4A6 POFUT4 FGF3 HSPA4 MT1H FBN1 LARP7 PCDHGB2 SLC38A2 ACP4 SEMA3D EFHC1 LRRK1 IDE THOC6 VCPIP1 PCDHB2 NIPBL UCP1 TGFB2 KNDC1 RWDD4 UBR2 SRPK1 HSD11B1 NOP56 ABI3BP OR52E2 VCAN TEX29 LRRC37A3 RPGR CAMK1D CCDC158 ATOH8 ETV1 CHTF18 POGZ HDGFL2 WAPL ABI1 AKAP6 SIGLECL1 ADD1 CDH23 FRG1 HHIPL2 CSRNP3 BHLHE22 AGBL3 BRPF3 CYP26B1 WBP4 PABPC3 SLC5A8 PRSS3 SCN10A ADD2 MTMR9 RBFOX1 DNM2 DRICH1 MAST3 ARID4B RAB44 MDC1 TBC1D9B NLN PLRG1 TULP4 FBXL14 PGLS TMPRSS2 EGR3 OR4A16 MYH3 MRS2 MTOR VXN RCC2 GARNL3 OR7C1 OR10K1 SLIT1 IL22 DAG1 WDFY3 OTOG TAOK3 GLUL DCDC1 AOX1 ZFYVE16 PLEKHA5 ZNF532 NWD1 MCRS1 CCDC73 ATP1B2 RPF1 AOAH KCNQ5 OR10X1 GCC1 FFAR2 MEGF6 PLXND1 GAPVD1 TBC1D14 SERPINB11 TENM1 SETD5 PTPRZ1 NUGGC KIF1A FOXD4L1 SEZ6 ATR EXOC3L1 PTK6 MAN1C1 WNK3 EDC4 TMEM232 OR4S1 ADAM8 DLG5 TNFRSF19 ZDHHC24 ABCA13 YBX3 SELENOW ITGB6 FTHL17 PNKP SOX3 MUC22 HLA-E BNC1 KLF5 DYNC1H1 TMEM132D GABRR2 TGM2 CPLX4 PTPRT HEATR3 DOT1L OR7A17 PIGF SYNE2 MMP11 ZNF789 CPSF6 SYT1 ZNF865 DUS3L KLK14 PLD5 DPYSL4 RAP1GDS1 MYLK CPO RNF10 BPTF KRIT1 CFAP44 RBL1 PKD1L2 E4F1 COL2A1 TRIML2 ENOX1 SLC23A1 C2CD4C TTN MAP2K3 LRP2 PMS2 CDC14B A1CF ADAMTS19 SPTA1 MICU2 AVPR1A SVEP1 SCLT1 ZNF536 SNRPN DPYD AMFR FKBP15 BANF2 MED15 STK33 SACK1H ADGRL3 SCN1A UNC119 ZNF678 EPB41L3 MEFV COL5A2 CFAP46 TRIP4 KCNA7 NCK2 SEMA3A CDHR4 MAMDC2 SLC44A1 BLTP2 LRRK2 FOLH1 FSIP2 ABCC4 NOTCH3 CAMK1G MYO15B DLK2 ANKRD36C MYH1 ASTE1 EIF5A2 WDR62 SLC22A14 ASIP KMT2D WDR11 SIRPB1 LRRTM4 PTPRB SYCP1 RASAL2 NLRP7 PIEZO1 RIMBP2 CNTN6 TM9SF4 DPY19L4 ARHGAP32 ZNF786 DOC2A MSH3 CPE CKAP2L CYP4F22 DHFR2 GRM8 FOXD3 PRIM2 SEMA6A SOX6 GBP6 TBCCD1 STUM ATP2B1 GLRA2 POTEC TTC9C POU6F2 CCDC169-SOHLH2 ADGRB3 MED12L CHRNA10 EPHA7 SUSD5 PDE1B USP48 KIF26B RCAN2 TENM4 KRT85 RNF2 KCTD8 KLHL34 NGFR PLCZ1 FXR1 FAM120B GTF3C5 RPS6KA1 PLEKHM2 ZNF679 EIF3F HACD1 UTP4 GDNF LRRC17 NALCN RAVER1 GULP1 TLR5 SPEN MALRD1 SCGB1C1 LPCAT3 PRICKLE3 ECHDC3 DHX58 WWOX CEP350 DAGLB EVC SACS APOB TENT5B TPO LGALS8 TNFAIP2 PDS5A NDUFS1 SEMA5B ZNF563 RRN3 NES AFAP1L2 ABCC2 ITGA2B FLT1 LAP3 LILRB2 HDAC5 DYNC1I2 ANKRD65 BMP5 POC1B KCNH5 ZDHHC17 ANKMY1 PCDHA1 APBA2 PKHD1 BTN1A1 AURKB ANKRD28 RBM5 ORC5 WDR24 VWDE TBC1D32 SPOUT1 HMMR SI TGFBR2 PRKD1 WDR7 NEXMIF OR2T4 MRPL35 TUBGCP2 MAP7D2 SAP130 CYP2A7 CATSPERD DDX11 FARP2 ADAMTSL4 ADAMTS5 MRPL48 ARID1B JPH4 LOXL3 SLFN11 PMFBP1 SMIM13 ZNF777 SEL1L2 SPECC1 NAGPA SPAG17 MYO15A PXDN ARHGAP11A CYFIP2 OR4K5 MITF NID2 BOLL OR2V1 ATOSA ITGAD MAD2L1 MROH2B PEAK1 TBL1XR1 SYNM MUC19 MTNAP1 ARHGAP36 CD163L1 PADI4 MYCBPAP NCAM1 CHD2 TCERG1L CRB1 CWC22 ZNF728 SPTBN4 ANTKMT ANO5 MUC2 WNT5A MKX ERLIN1 TCF3 BLM STEAP1 CYP2A13 PPP2R5D B4GALNT1 FNDC3B CRY1 LYST CMYA5 PTF1A CDC25B ADAMTS12 OR10G9 GAB2 LTBP4 ABCB11 HELZ ANK2 INPP4A SPTB PITRM1 STMN1 KCNH1 CAD AGTR2 DIP2B GSDMC APLP1 DNAH17 AVPI1 HGS FBXO3 FAM114A1 PA2G4 APCS NF2 SP3 CDO1 SBNO1 TAF2
Column: oncotarget-09-969-s004.xlsx-Table_S4-Unnamed_4
Caption: and INDELs in the 22 CACs affected 2112 genes (median 78 genes per patient, **Supplementary Table 4**)

Genes (2036): CHUK NES SPRR1B POFUT4 FOXD4L1 RNF213 ZNF462 NUGGC GRIN3A ANKRD65 KCNQ3 COL6A6 KCND2 PTK7 PCDHGA7 UBXN4 ARHGAP4 PDS5A OLFML2B GRM5 HHIPL2 LYST KRT4 ABI1 ANK1 PLEKHG4 APOB KRT40 ERCC2 ZFYVE27 ZDHHC17 MON1B SLC45A4 LTBP4 LRRC31 RGMB TAGAP SMAD4 FSIP2 SLC26A1 ADCY10 HOMER2 MED12 RASA4 EVI5 SMIM24 MTUS2 PKD1L2 SLC3A2 QSOX2 PYGL SPEG CCDC150 CHAMP1 THAP9 MDC1 PDE4C C1QTNF4 C6orf136 PSG11 ASIC5 CRY1 C1orf87 SFR1 SUSD5 CMYA5 DYSF MXRA8 GCNT3 POTEC SNW1 RBM25 NUP93 ASPH IGFN1 DEAF1 MARCHF6 VPS35L CELSR3 NOTCH3 ADAMTS20 SDF4 TFR2 S100G SETD1B RAB11FIP5 ADGB NELFCD SMIM13 DGKA SLC22A1 PERM1 STK10 PCDH17 CRB1 CUL1 MUC21 PA2G4 CCDC191 KDELR2 CFP TFIP11 LRRIQ3 UPF3A MMP15 NPNT EBF1 SYT14 PREX2 MALRD1 ITGA4 SELPLG CRB2 ARID2 SCAF4 ETV3 SYCP2 DARS2 SEMA4G TRIML2 NDUFA9 PTF1A WWOX POGZ ATAD2 SNUPN AHNAK2 LHFPL5 MYH10 MAP2 DOT1L GIMAP7 NR4A1 IBTK CD82 CSMD1 NLRP7 RYR1 XRCC4 MKX RORB POM121 BSG OR6N2 TFCP2L1 ATXN3 NEB MKRN2OS SLC15A4 THBS2 SPTBN1 CTNNA3 FKBP15 RGS9BP LONRF2 PTHLH ADAMTS3 KRTAP9-1 NRAP OXLD1 ZMYM4 SEMG2 NCOR2 MCMDC2 FCAR ANKRD17 CDH9 CEP350 LRTM3 CNPPD1 ARRB1 HEATR3 UBR2 COL22A1 BMP2K FAM187B KLF12 FGL1 PPP1R9A FBXO39 AGTR2 SLC12A4 SERINC3 PPP2R5D LRRC38 ADAM21 CPSF6 OPALIN VIRMA DIAPH3 AKAP6 KRT24 MDN1 SARS1 SOX5 OTUD7A GDF7 BANF2 GLRB MICU2 IL22 PLXNA4 MYO7A WDR48 PLXDC1 FBXO15 MGA ROCK1 COX10 MYH3 APBA1 PKHD1L1 CCDC22 TGFBR2 CUEDC1 OTOP2 GBA2 SHROOM2 CFAP65 OR5AC2 POC1B E4F1 NIPSNAP3B EFHC1 METTL14 SACS PIWIL1 NOVA2 CDH23 SLC8A2 LRP1B FRG1 PRB4 KIAA1549L LIPT1 EGR1 MYO15A OR7A17 MAP3K5 EFEMP1 CYP2A7 USP54 MAP3K7 ZNF536 OR10S1 IK PRPSAP2 PLCB4 NAV3 CCDC169-SOHLH2 MAN1C1 KCTD16 LMAN1 CFAP20DC PROC SPINDOC MAP7D2 RFX8 KCNQ5 RTL9 CAMK1G LY6L TFG RAPSN GRIK4 CEP162 GCDH AHDC1 HAS1 ELP1 AGMO IRX4 SPTB ANTKMT MAP3K1 TRPC4AP KANSL3 FBN1 TMEM214 LRFN2 FOXK2 ZNF655 PPP2R2C CHRD ZNF12 SIGLECL1 CACNA1E ZKSCAN5 ZNF597 ARMH2 PPL SIRAL2 NPC1L1 CWC22 VSIG10L DLK1 CDC27 PRR4 SPATA32 DHFR2 CHERP SUGP1 RIMS3 CHD4 WASHC5 KPTN TRIM2 C2CD4C PCMTD1 DGKI TINAGL1 ICAM3 HIPK3 EIF3E CTNNBL1 ADGRB3 FGA CDHR4 SBNO1 ZNF254 EPHA3 NID2 BDP1 WDFY4 PTGFRN RBP7 MTFMT PPP3R1 STARD8 PRPF40A GUCY1A2 PABPC3 ABCC2 CXCR2 EIF5A2 WDR17 WDR3 IPO11 CPNE6 RUNX1T1 TET3 ZNF215 SLC25A12 HPCAL4 PEG3 C2orf42 YIPF6 MLH3 LAMB1 MYLK2 ZNF732 PMS2 PTGS2 ERBB4 KIAA0825 DBH COBLL1 TENM1 TMEM222 CACNA2D1 VAMP7 PLPPR4 HECTD2 RBBP6 TNNT2 CLCNKB OR51A2 HLA-E NUP42 PGR ATL3 TBX22 PDLIM7 RBM26 CASS4 ADAM10 PPP1R13B AURKB TBC1D14 GIMAP8 RCC2 PRRT2 BTNL2 CACNB3 PADI2 GLUL DDX6 PRG4 TBC1D32 BRAF MYO16 KCNA3 PDZD4 DHX37 EZHIP ZFYVE28 ATP1B2 OTUD4 GLI3 PHF2 DPYS SIDT1 DEFB125 PLXNA3 SAXO4 TUBGCP2 ZNF48 EPC1 MST1 FRMD4A RGS6 MRO OR4K17 SLC6A13 EPHA7 IQSEC1 LOXL3 C2CD3 RYR2 C6orf118 FAM178B TAF3 SRPK1 KIFAP3 CRLF1 OLFM3 C18orf63 TRIM41 ELAVL4 XIRP2 SLITRK6 SEMA5B SEMA4B GANAB NANP STUM SEMA3D TJP2 PDE4DIP PRSS36 ZMIZ1 EIF3F MARCHF1 TMEM97 PTPRA MSH3 CSNK1G3 OR8K1 PLEKHG6 ADAMTSL3 CDKN1C ZNF33B CACNA1S ARMCX4 KCTD8 ACVR2A DST ZNF563 SOX9 AJAP1 LDLR GARNL3 AKAP4 BIRC2 ANO5 ASTN1 RBFOX1 IQCN OR4C12 SCN10A RNF144B HYCC2 RPS6KA1 KRIT1 SIRPB1 FREM2 CEACAM3 DIO3 CCDC88A ZFHX3 FRY EIF3D WIPF1 CAD KANSL1L ADAM7 APC EML1 GABRR2 KCND3 CADM2 PNKP OR9G1 KIAA0753 UNC80 YWHAE KDM5A RHPN2 TNN CIT KCNC2 MMP17 CES4A GEN1 DOP1B SMYD3 ZNF516 HSD3B1 TIMD4 OR4N2 FBXL18 OR2B6 ADAMTS12 MYORG NKTR CREM KLHL17 PCLO FMO5 SAP130 DLX6 EIF2A SORCS1 PPP4R4 INTU PGAP2 ATAD2B MUC22 APLP1 ZBTB5 AHNAK ASB10 ZEB1 RICTOR PRTN3 GAS2L3 RASSF3 SEMA3A TKFC BRD10 MYG1 TFEC EXOC1 ZNF648 HACD1 SNX19 HEPACAM B4GALNT1 MRPL48 PLVAP YEATS2 DDX51 TPRG1L FBXW8 RNF182 DOCK2 PPP1R16B CYP26B1 SLC34A2 AMFR JPH4 PLD5 TIGAR KLHL41 ASIP UCP1 MYO1C LRRTM4 ANXA1 TWNK MIB2 TMCO1 PLP2 CACNA1D VANGL2 RP1 ZNF728 IRX5 ZDHHC24 USP48 SRSF11 ATP6V1H ATM F13B ACTL7B A2M ECPAS ZNF790 GLYCTK SPTA1 GRIA2 PITRM1 SLC5A8 GPR37 BOLL DUOX1 SETMAR IKZF2 CNOT1 SETD2 PML PRR36 MPP2 PRICKLE1 RASGEF1C ZNF454 DNAH11 TRAPPC3 DCHS1 ADD1 CFAP74 BNIP1 FYB1 PCDHA10 CDH3 ARHGEF40 SCAP EP400 VCF2 PBX4 ATP8A1 NKX2-4 MYLK ZNF679 CFAP251 SRPK2 HSPA4 DISP2 FREM3 CNR1 PLCD3 CD93 PARPBP RNF2 WNK1 COL2A1 RBM5 RIC3 GSE1 H3-3B GH2 NEBL OR10K1 THYN1 DAAM2 CLIC5 ADGRA1 HDGFL2 DNAH2 PRORP FCHSD2 WLS ZNF451 ZNF534 CPSF7 SPRED2 SSC5D ANKAR VPS13C PKHD1 AFF1 FGF3 MYH7 STRN4 UBR1 ALMS1 APBA2 POLE ANPEP TAOK3 BRDT MAST3 LRRC37A3 MROH6 DNAAF4 CDC14B DSC1 FLG2 NPPA OSMR SLC46A2 GCN1 ITGAX MBP ZNF609 CHST7 YBX3 SLC7A11 ODAD3 GPRC5C NLRC4 LDB1 IL10RA CRMP1 PABPC1 CNTNAP3B SLC44A1 ZCCHC24 MS4A6A TDRD7 UNC79 CDC25B NEMP1 CPNE8 PNPLA5 TMEM266 DOCK3 CYP2A13 GAA SIPA1L3 MYCBPAP GEMIN5 PMFBP1 FLG CSPG5 FSCB NFYC ATP2A1 MAU2 ATOSA GABRA6 TMEM132D PFAS KCNN4 GP6 OMA1 POLR3GL TMEM132E PRKCH THSD7A SLC44A5 GPR174 ANLN NRXN3 NKX2-5 DVL3 COL5A2 FGFRL1 CNTRL CFAP46 C10orf90 TGS1 SYCP1 ACVR1B TRPS1 SPRR4 OR4C5 PIEZO1 ANKMY1 GALC REM1 CDS2 ETV1 DPYD PHF1 ZNF627 ZNF575 TEX14 VPS13A VWA3B MAP1A GDNF OR52E2 TRIM21 ACTMAP SDK2 CXXC1 DOCK4 ZDHHC3 IARS2 IQCC R3HDM2 WDR62 MAP2K1 DLG2 VCAN CBLC TNFSF15 ANO6 MROH2B LMF1 GCC1 FBXL14 ITIH2 RASGRF2 SLC9A8 FCSK RYR3 MYBL1 P2RX1 PLEC CIMIP7 MED15 ADGRA2 ADAMTSL1 TTC9C SLC11A2 DMRT3 ADGRV1 ADAM9 NEK10 KCNG4 CYTIP SEZ6 FASN KCTD21 ABCA12 ADAM11 SUMF2 ARHGAP36 KRTAP13-1 SEC24D ATG9A ATOH8 PCDHA3 NCK1 IDE KLHL34 FTCD MSRB1 RBKS TEX55 SCGB1C1 ADD2 PRDX6 MYBPC2 DNAJC5 IRF5 CLEC4D ZNF777 COL11A2 GULP1 ITGA11 USP25 SIPA1L2 FEZ2 FXR1 PCNX3 ITGA7 DDX27 RP1L1 MYO18A TMEM70 KCNB2 VPS13D RBL1 TLE2 CCT2 OR10G9 LAMB4 KCTD1 SYT1 PIBF1 SLC4A4 IKBIP ERN1 TBC1D9B PCDH8 SH3PXD2A MAGEL2 CPE TENT4A ITSN1 SPTBN4 PLRG1 PBXIP1 RPS6KC1 NOP56 ABCG5 GJA9 NEUROD6 POFUT2 MNX1 MUC3A ST7L TENM2 CCDC82 ALPK3 KCNH5 TBL1XR1 CHTF18 ST8SIA4 CNTN4 DTD1 SHISA2 SPATA13 SACK1H ATP2B1 RTN4 ZNF710 CCDC185 GAB2 CST9L AGBL3 CT83 POLH MTOR CDC45 TOPBP1 PC PRKD1 ICOSLG CFH FGF23 SSX5 ZNF678 SLC24A1 CDHR3 LILRB3 ANKRD28 TMPRSS2 SEMA6A INTS4 VSX1 TRIP4 CAMKV ELL HGS CPS1 CRP ZNF496 PLCD1 CPLX4 MMD2 GLMP WNT1 PHYKPL TRIM22 SETX TYSND1 NEXMIF CFAP57 BLTP2 TP53 PLIN3 AR GPSM1 CAMSAP1 TNRC18 RXFP1 CYP7B1 COL11A1 MELTF PLCL2 GBX2 E2F7 TSGA10 ARSH RHOBTB3 NCK2 IQCB1 COG5 MEGF6 HIF3A RB1CC1 RPGR RAB44 OR4K5 SNX29 KHDRBS2 RELN PCDHB7 CNTN6 CABP4 SAMD9 SCN4A PHLDB2 MIMS1 HDAC7 KDM5B PTPRD MRPL35 DPPA4 ARFRP1 MEFV CCDC158 ANK3 OR7E24 GARIN3 PROB1 PCDHB2 PCDHA8 ANKRD60 HMMR CYP4F22 TREML1 STARD6 RNF175 DISP1 TAF2 OR7C1 TRMT2A AGO2 ATP13A5 PHC1 NLN USP34 NWD1 AFG1L TCTN2 RFC4 MYO15B SANBR DKK4 PIGQ CAVIN3 PLAT CLCA4 SERPINA9 ITGB2 EGFLAM OR4S1 FMN1 SLC4A9 CPZ CD163L1 ZIC2 PNRC1 BRAP SMIM14 RB1 OR9A4 TULP4 AFAP1L2 DNMT1 SELENOW ZFHX4 OR4A16 NBAS SIGIRR DRICH1 KYNU ERO1B PTPRT FGD6 MORC1 ARHGAP12 PAGE5 TSPAN12 SPMIP4 MYO1B MUC16 ZSWIM6 PPFIA4 CYP2C8 METTL22 BRCA2 LRRC63 PDE1A SPOCK3 SLAMF9 SYVN1 ARHGAP32 PTK6 XPNPEP2 SMG6 FRYL YLPM1 CFAP54 ACTR8 HMGCLL1 GAB4 MAMDC2 SHANK1 PRX SLC6A16 GTF3C3 ACP4 CALU KHSRP SLC7A3 PZP SVOPL KMT2C ZFYVE16 OTOGL LRBA BNC1 GPR143 MUC12 ZNF185 STX2 IQUB PRDM12 PLA2G2D PTPN12 SP7 ADAMTS4 CYC1 STPG2 PSG5 CDC23 FNBP4 REXO1 ZDHHC7 PLXND1 UNC13C SLC17A2 PXDN RASA1 LRP2 UBR4 STAU2 PRICKLE3 SOS2 PPP2R1A CDH7 OR52E4 UNC119 COL19A1 SORBS1 THADA RXYLT1 NOTCH4 SRPRA MTNAP1 LRRC20 CORO1C EPB41L3 SETD5 ZNF567 TRPM4 SI CFHR4 SENP7 PLEKHH2 ASTE1 FBLN2 HSD11B1 ZNF865 KIAA1755 EYA4 DAG1 RPA2 CNN2 MIB1 TPPP3 MUC6 SH2B2 DBNL NLRC3 AGT PGAP1 MIX23 UBE2R2 SNRPN COPB2 METTL9 PTGES3L MNDA CHD6 AFF4 ENAH SEL1L2 ADAM8 ANKRD31 MTBP SMTNL1 MCRS1 CORIN PLEKHA5 NPAP1 P3H2 THSD7B MYT1L BMS1 CDAN1 CHD5 TBCCD1 CCDC73 SZT2 SLC23A1 ANKRD36C KCNK6 TELO2 CLDND1 SLCO4A1 SPAG17 MATCAP1 GTF2IRD1 DTYMK MAP2K3 RNF208 DYNC1I2 ELAPOR2 ARID5B MUC19 KRT85 FNDC3B OR8D4 ARHGEF2 PTP4A3 HRC CAMK2N1 THOC2 WDR24 EIF3B PSG4 NUMB UGCG UCP2 NID1 UGT2B4 MYH1 PSME4 FAM186A NOL4 RBM43 FBXW7 TENM4 SIM2 ARMCX1 GLRA2 MAGEC2 ITGAV HSPA8 JMJD7-PLA2G4B LDHB SCN9A SERPINB11 CTPS2 EIF4A2 ARHGEF10 PLOD1 RADIL BLTP1 ARL13B ZNF197 BAZ1A ELFN2 PXDNL EDC4 MAGEE1 ARRDC2 CWF19L2 TONSL SLC2A13 DIP2B SLC25A35 PEPD XAB2 RWDD4 AVPI1 ZIC1 SEPTIN1 ASXL3 GFRAL NELFB GSAP EOMES PKMYT1 TMEM44 PM20D1 ORC5 ETV6 SLC38A8 LRRC53 PLA1A MICAL3 SON DCLK3 CFAP45 GBA3 SHISA9 CNKSR2 ERC2 COPS3 TBR1 CFAP44 RBBP5 FCRLA MSRA AIRE MYO7B VPS13B GTF2F1 OR2L3 TPO CHPF2 ZNF607 SIGLEC8 GAPVD1 TRIO TJP3 MLST8 NDUFS1 TCF3 ECHDC3 RRM2 CHD1 MAPK15 ABCA13 CDO1 USP21 PAX3 TTLL4 IDS PLEKHG4B ANXA9 ARID4B LYZL1 VWDE SELENOS ALAS1 TRPM3 IDNK ATP10A PRAM1 C2orf76 DCUN1D4 LGALS8 IFT88 COL1A1 LRRC69 RGS21 SAT1 CHGB IL17C RINT1 AOAH LATS2 DLX1 PEX1 ABCA6 OR7G1 DLK2 ZNF354C WBP4 RNF43 EVC EGFL8 F2RL1 PSD MYO3B SVEP1 SLC18A1 SMARCA1 MGRN1 ZNF568 NFASC MED12L INTS2 NALCN MASP2 UBQLN3 GBP6 DNAH10 ZFHX2 KLF5 COL4A4 DHX58 CNGA1 NYAP2 NCAM1 BCLAF1 KLHL27 PLD1 KLK14 MT1H PDZRN4 CYFIP2 GOLGA3 DNAH3 SLC40A1 FRMPD3 GATA2 KLHL6 MYH14 TIGD3 ZNF99 CPED1 SMARCA4 TNS3 MACF1 MOCS3 VPS50 MMUT AKAP13 POLR1B TENT5B PADI4 ZIM3 NAGPA ATR SDK1 SCRIB ADGRL3 RALA RIMS2 GFAP HNRNPU PATJ CAMK1D GOLGB1 ARX WNT10B CFAP299 EMC1 FANCI STK11IP SYNE2 NDST1 KRT6B ARID1B FLT1 TADA2B LPCAT3 ZNF251 HEATR6 REV3L TM9SF4 HECW1 SOX6 PTX3 ZNF729 TNFAIP2 CDC25A ODR4 HHLA1 HK3 GPD1 BLM SPOUT1 ENOX1 FBXO3 STEAP1 GCNT4 TSPAN9 ABCC4 AMBN ASH2L OCIAD2 PRR23A CHI3L1 CPNE5 DMXL2 IL7R KIDINS220 APC2 EPHA10 SELL CYP1A1 TTC7A TCERG1L PRDM13 AVPR1A ATP13A1 HCN1 MAD2L1 PNPLA6 ARPC2 EPHA8 ANK2 RCAN2 CNTNAP2 NARS2 DUSP7 WAPL TLR5 PRAME LRRC17 DOC2A SNCAIP EHD3 FAT4 KLHL20 SPECC1 PCDHB14 FFAR2 APBB2 LRIG3 STK31 LARP7 MMP11 RTKN2 SYNM MAZ POM121L12 LRRK1 TEX29 CCDC27 PDK2 LARP1 SPEM1 ROR2 ZNF257 RPF1 RINL FLT3 MAST1 DNAAF8 WDCP HTRA1 SMARCA5 PCDHGB2 CNTN1 PER2 SPTAN1 RRBP1 COPA ABCA8 DCDC1 SLC2A10 HMGN5 TTN PRR35 ZNF469 HRNR CPSF1 DLG5 PTPRZ1 COMP TGM2 PRDX3 FAM114A1 ENO3 WDR7 DNAJC6 SNTG1 ENTPD7 CELF4 FAM43B GRM3 CELSR1 IQCK FBN3 INPP4B C8orf74 PDS5B GRM8 KDR SYNE1 ZNF334 RAD51AP2 ESR2 ASH1L TAOK1 SEC63 ADAMTS19 OR2T4 SRBD1 KIAA0586 KRAS INPP4A SMARCB1 GABRD TXNDC2 RASAL2 FTHL17 RIT2 RAP1GDS1 MUC2 CNTN2 ZNF683 ZNF23 SAGE1 PRPF39 LAP3 SEMA3E PXK SVIL TLE4 FOXO3 WNT5A ERLIN1 ZYX FHIP1B SAXO5 ZBTB7A TRPC7 ARHGAP11A FNBP1L DPP10 DAGLB VCPIP1 EGR3 DUSP26 EXOC4 ADAMTSL4 IL12RB2 CKMT2 PLCZ1 FLRT3 ADAMTS5 SCLT1 DNAH17 HJURP WDR11 SUPV3L1 GTF3C5 KMT2D FPR2 TGM5 DNAJC13 ZNF789 CCDC171 DIS3L IZUMO1 RIMKLB DYNLRB2 CARD14 ABCC9 ITGAD KDM2A ITGA2B ICA1L PPP1R42 KCNA7 CSKMT PWWP2B JCAD SATL1 ZFPM1 SYNPO2L USP13 PTPN6 KIF1A NELL1 EPB42 NEXN HELZ LCP1 FOXP4 ACACB KCNS2 CDH26 TNFRSF19 ZNF699 SCN5A PCNX1 RAVER1 CHRNA10 RAB11FIP4 PIGF SLC22A9 AKR1B10 SCN7A C8orf48 EML5 ELOVL7 IL21R LPAR4 PRKDC ZNF653 OR10K2 OBSCN GGA3 GJA1 LTN1 ITPRIPL1 TSHR KNDC1 ANKRD34C CDKN2A EPHA5 GABRB2 OR10G7 WDR81 PAK5 NPY2R BZW2 OR5B12 TM7SF3 HSF5 PRPF19 RREB1 ARID1A ZNF211 TMEM132B ZNF668 MITF NOG CDH16 RIMBP2 LCN8 SORL1 GNG2 CPO PCDH9 POU4F2 ZNF532 TAB2 TIE1 SLTM B3GAT1 SERPINA4 APEH COL4A6 EXOC3L1 VXN IP6K3 LPCAT2 NINL NF2 FRMPD4 RD3 ASIC3 PLN SPEN CEP170B PGD NUP205 MAP3K9 CDC42BPB SENP1 HDAC5 SHANK3 ANAPC2 HFM1 OR2V1 CENPE DAAM1 ZNF827 C1QTNF5 PCDHA1 LRRC3B LTBP3 KCNA5 PHEX SLCO2B1 NRXN1 PSRC1 TMEM60 KIF14 NLRP12 XRN2 ABCF1 DPYSL4 ABCC5 GPR149 ZNF730 PTPRB OR10G4 LRFN4 TRIM17 GREB1 CKAP2L ZRANB2 CSMD3 CNTNAP4 SPATS2 DUOX2 BMP5 RAPGEF5 ATP8B4 SLC22A14 MSR1 HSPG2 USP35 UBE4B LMTK3 NEGR1 VAT1L ACSS1 ZC3H4 DNAH9 PPOX E2F4 CERS5 ADCY2 RIPK4 BICRAL RUFY2 BTN1A1 SGSM1 GMPR2 A1CF OSBP2 ZNF687 GPC4 IPO13 BHLHE22 DIS3 POLQ RAB1B SP3 COL24A1 WNK3 PCDH15 MFAP3L BPTF ABCB11 KLHL13 AOX1 CYYR1 DZIP1L LARS1 IRX2 KMT5B PDE1B FMN2 MED14 CATSPERD UTP4 PACSIN1 ZNF547 MLH1 DNM2 FARP2 RSU1 ZNF619 OAZ2 SLCO1B3-SLCO1B7 RRN3 SMARCA2 ZNF786 MICU3 MYO9B DDX39A HS6ST2 DUS3L SOX3 DMXL1 FAM120B BRCA1 FOLH1 GLOD4 SLFN11 GALNT8 CBS AIM2 TGFB2 C1QB IFITM3 PRKAA2 ZNF682 PTP4A2 ZNFX1 CGN TMEM132C MTCL2 DLGAP2 CSDE1 SLIT1 SLC30A3 MEGF10 GLT1D1 BBS2 NME8 ZEB2 FZD8 FHOD3 TMEM232 FAT1 GNPTAB PIGR KCNH1 DLGAP5 TRPC3 CAMK2B KIF26B CAMSAP3 SLC26A2 PHYHD1 WASF3 CHD2 BHMT EPN2 ABCC6 THOC6 ADAM23 GCKR PNOC ATP6V0D2 DDX11 FILIP1L POLM GNAS RBMXL3 PGLS GIPC3 CTPS1 DMD MAP4K5 NCLN OAS3 POU6F2 TMCC1 CYLC1 PEAK1 NIPBL ACHE OR7A5 FASTKD2 NGFR ZNF804B ACAN FBP2 MYO1A TECPR1 SLC38A2 NBPF1 ZNF345 DOCK5 PDE10A STAB2 ESAM ZNF85 ITIH3 RBM27 HTR7 HLA-A TCHH ZNF461 STMN1 DUSP2 ITGB6 KALRN WDSUB1 MCM4 ANKUB1 FAT3 IFT38 MYCBP2 RBFA TTC16 IGSF10 CSRNP3 TAS2R3 SGCE LIPE SCN1A LRRK2 ZW10 ZSCAN18 POLN RBP5 PRIM2 RFX7 MTMR9 FPGT-TNNI3K LAMA5 SLC12A8 DYNC1H1 UNC5A CAP2 PRSS3 GPR32 CERT1 PRLHR FAM222A CRYBG1 ACTR1B YTHDC2 PLEKHA6 DPY19L4 INSYN2B SPATA21 LILRB2 CYP2J2 EXOC6B GOLGA6L2 RNF10 RFC1 UACA PCDHA2 ZNF831 A2ML1 MRS2 COL5A1 ANO4 PRAMEF1 APCS PRRT4 MAST2 OTOG FOXD3 ANXA13 CHMP2B MAP4 ANAPC11 ZNF292 SPAG6 MTR LRFN1 AGAP1 IL17RD PRR19 DNMT3B ZNF17 GGTLC2 PRMT8 STK33 TNK1 USP9X ZNF148 WDFY3 TECTA RORA USP47 FLT4 TEX44 PLEKHM2 ABI3BP FMO1 IVL CCDC141 COPS6 TMC3 B4GALNT4 PTCHD4 PLEKHG1 KIF1C CD1A IL1RAPL1 ADGRB1 OR51B6 FAM120A COL5A3 RUVBL1 CDH18 MRI1 CAVIN4 HLA-DOB SPATA18 FREM1 TCF7L2 ADAMTS1 SPATA31D1 IL1RAP TSC22D1 GSDMC PSG8 NBEA AURKC MS4A2 ABR FAM20C UBR5 GSTK1 TRANK1 CACNA1B BRPF3 KCNMA1 KRABD3 TMEM198
Column: oncotarget-09-969-s004.xlsx-Table_S4-Unnamed_5
Caption: and INDELs in the 22 CACs affected 2112 genes (median 78 genes per patient, **Supplementary Table 4**)

Paper: PMC5787528
